Paper: PMC12348308
Source: Rummagene, which extracts columns of genes from supplementary tables. Genes are given as human symbols even where the study used another organism, and not in the table's order.

Column: BTPR-41-e70023-s001.docx-0-Genes
Genes (10): CD19 CD34 CD4 CD8A EBF1 KLF4 PAX5 POU5F1 PTPRC SOX2
